Paper: PMC4884971
Source: Rummagene, which extracts columns of genes from supplementary tables. Genes are given as human symbols even where the study used another organism, and not in the table's order.

Column: oncotarget-07-8006.nxml--Gene
Caption: arms 19p, 5q, 1q, and 15p. The most frequent losses were observed at 1p34.1 (MSAT**2**)  Copy number variations of immune-related genes in the leukocyte genomeDEFB103ADEFB103BDEFB104ADEFB104BDEFB105ADEFB105BDEFB106ADEFB106BDEFB107ADEFB107BDEFB109P1BBTNL8SPAG11ALCE3C
Genes (14): LCE3C, DEFB104B, DEFB107B, DEFB104A, DEFB106B, DEFB103A, DEFB107A, SPAG11A, BTNL8, DEFB106A, DEFB105A, DEFB105B, DEFB103B, DEFB109B
